Gene lists read by software from the paper's tables and supplementary files (Rummagene). Names were converted to human gene symbols, whatever the organism studied; row order is not kept.

Genes (42): IL16 CRYGC ESAM SELPLG IL2 ERBB2 SPP1 PSAP PTPRM VEGFA EGF NCAM1 FN1 TNFSF11 RNASE2 APP THBS1 LCK KIT CD22 MAG CD86 SELL CHDH L1CAM CD52 F11R IGF1 OCLN ENTPD1 PROS1 CD200 PECAM1 NAMPT CDH5 MIF AGRN PTN MPZ GRN PTPRC VSIR
Column: 43587_2023_373_MOESM20_ESM.xlsx-YX-pathway_name
Caption: type to elucidate the number of cell–cell communication connections (Fig. 7a and Supplementary Table **19**)  Cell–cell communication networks in RJV, AGA and per animal type. For RJV, the set of unique source:target:receptor:ligand pairs that are found only in OY and YX combined. For AGA, the set of unique source:target:receptor:ligand pairs that are found only in YO and OX combined. YX, YY, YO, OX, OO and OY display the CellChat71 networks derived for each animal type (see details in Methods). ‘Source’ is the cell type the ligand comes from, whereas ‘Target’ is the cell type found matching the ligand’s receptor. Probability and P value are the statistical measures derived by CellChat. Ligand–receptor pairs are given interaction names and assigned to a pathway. Annotation provides the type of interaction are secreted signaling, ECM–receptor, cell–cell contact. Evidence codes and relevant PubMed IDs are provided by CellChat

Genes (46): APP EGF ERBB2 PTPRC FLT3 SELPLG L1CAM CD52 CD22 RNASE2 PROS1 CHDH VEGFA MPZ FN1 KIT CRYGC PTPRM NPY TNFSF11 THBS1 PECAM1 CD86 TNF IL16 SELL PTN LCK VSIR NCAM1 PSAP MIF SPP1 ENTPD1 CD200 CDH5 OCLN SEMA3F AGRN F11R ESAM IGF1 GRN MAG IL2 NAMPT
Column: 43587_2023_373_MOESM20_ESM.xlsx-YY-pathway_name

Genes (44): SEMA3F PECAM1 CDH5 PTPRC ESAM CHDH CD86 F11R VSIR OCLN PROS1 PTPRM MIF VEGFA APP MPZ AGRN SELPLG THBS1 FN1 GRN NAMPT SPP1 ERBB2 IL2 MAG NPR1 PSAP CD52 LCK NCAM1 RNASE2 IL16 CD200 TNFSF11 IGF1 CD22 KIT EGF PTN ENTPD1 L1CAM CRYGC SELL
Column: 43587_2023_373_MOESM20_ESM.xlsx-YO-pathway_name

Genes (44): SELL NCAM1 KIT NAMPT F11R CDH5 SPP1 VSIR RNASE2 SELPLG NPY PTN CD22 THBS1 NPR1 GRN ESAM CRYGC PSAP FN1 EGF MIF ERBB2 APP ENTPD1 L1CAM IGF1 VEGFA CD200 MAG CD86 TNFSF11 MPZ LCK SEMA3F AGRN OCLN CD52 PECAM1 PTPRC IL2 CHDH PROS1 PTPRM
Column: 43587_2023_373_MOESM20_ESM.xlsx-OX-pathway_name

Genes (46): PTPRC ESAM IGF1 TNFSF11 GRN VEGFA PTPRM ERBB2 IL16 CD22 NAMPT PSAP THBS1 LIFR ENTPD1 ICOS PECAM1 OCLN KIT SELPLG L1CAM F11R FN1 APP SELL MIF CRYGC EGF CD52 CDH5 CD200 AGRN MAG CD86 CHDH IL2 PROS1 MPZ RNASE2 SPP1 SEMA3F VSIR TNF PTN LCK NCAM1
Column: 43587_2023_373_MOESM20_ESM.xlsx-OO-pathway_name

Genes (41): PTPRM L1CAM PROS1 CRYGC SPP1 MPZ ESAM VSIR PTN MIF VEGFA IL2 IGF1 CD52 KIT CHDH TNFSF11 CD200 CD86 MAG APP F11R GRN SEMA3F FN1 ERBB2 NCAM1 EGF THBS1 PTPRC RNASE2 AGRN OCLN PECAM1 ENTPD1 NAMPT IL16 PSAP LCK CD22 CDH5
Column: 43587_2023_373_MOESM20_ESM.xlsx-OY-pathway_name

Paper: PMC10154248
